Paper: PMC8248136
Gene lists read by software from the paper's tables and supplementary files (Rummagene). Names were converted to human gene symbols, whatever the organism studied; row order is not kept.

Column: STEM-39-551-s006.xlsx-Sheet1-Supplemental_Table_S3_-_Significantly_differentially_expressed_genes_between_A3-primed_and_control_primed_hESCs
Caption: primitive streak formation and lineage priming 21 , 23 , 52 (Figure 4E; Table **S3**)  Supplemental Table S3 List of differentially expressed genes between A3‐primed and primed hESCs  Click here for additional data file
Genes (37): CAV1, EGR1, NEFM, SRSF1, SP5, FOSB, IER2, PPP1R15A, MT-ND4, SFRP1, CCN1, SEMA6A, BNIP3, FN1, CRABP2, MT-CO1, HLA-C, FOS, PEG10, CTSV, KLF6, MT1G, MT1H, ZFP36L1, JUNB, MT-ND5, VCAN, JUN, HES1, MIXL1, IGFBP2, LEFTY1, MT1E, IGFBP5, LEFTY2, DDIT4, MYADM

Column: STEM-39-551-s001.xlsx-Sheet1-Supplemental_Table_S2_-_Significantly_differentially_expressed_genes_between_A3-primed_and_A2-primed_hESCs
Caption: undifferentiated hESCs (Figure 4D,E). A3‐primed and A2‐primed hESCs were rather similar (Figure 4D; Table **S2**)  Supplemental Table S2 List of differentially expressed genes between A3‐primed and A2‐primed hESCs  Click here for additional data file
Genes (8): ANXA2, TAGLN2, S100A10, SERPINE1, CALD1, MT2A, BCL2L2-PABPN1, SPP1

Column: STEM-39-551-s008.xlsx-Sheet1-Supplemental_Table_S6_-_Significantly_differentially_expressed_genes_between_PGCLCs_and_somatic_cells
Caption: differentially expressed genes (DEGs) were observed between hPGCLCs and somatic cells (Figure 5D; Table **S6**)  Supplemental Table S6 List of differentially expressed genes between hPGCLCs and somatic cells  Click here for additional data file
Genes (1046): PAPPA, HSD3B1, ATP2B4, TRIM28, NALF1, SLC16A6, SEMA4C, MFHAS1, LPAR5, COL3A1, PTCH1, MYOF, TXNDC15, NRK, RAB3B, CALY, KLF6, FKBP10, ARFGEF1, SLC25A29, SDC4, SAMHD1, APOL2, TRIOBP, ITM2C, VAMP1, C16orf86, RSPH1, MS4A6A, FAM43B, DCTN5, CSNK1E, MTHFD1, RBM14-RBM4, TAGLN3, RPL22L1, PCDHB13, MORF4L2, DPP6, ZBTB2, PDE4D, IGF2, MGP, DBNDD1, PPP1R3B, TMCC2, CMTM3, TENT5B, CKAP5, ISG15, ANXA11, KIFC3, PUS1, SOSTDC1, ERBIN, MGST2, PGAP6, SLC17A8, ZNF292, NID1, PAIP2B, AKAP12, KCNQ3, SAT1, PRDX1, TIMP3, TUBB2A, KANK3, COPB1, MAN2A1, C2CD2, SST, OCA2, EMB, RHOU, ANKRD12, TTC39A, NUDT11, MSH2, SH3BP4, LAMA4, VSTM2L, PYDC1, RASGRF2, LIFR, SAMD4A, SYT15, FOXI3, PIM1, SYTL3, NME4, CHSY1, HOXB4, MYOCD, ZEB2, FAM20A, PINK1, FAM124A, ZCCHC24, VASH1, SEC31A, SLA, ID2, TNS1, NID2, PDK1, ZBTB44, KRT8, RAB15, PLS3, MAST2, KDELR1, MMP28, PQBP1, ADAM33, TAX1BP1, CBFB, COL6A3, PLAAT3, C19orf85, RDX, TFAP2A, TPST1, CDA, SEC61A1, FYB2, ADGRL2, RAB34, TMEM179, LOXL1, H3-3A, SESN3, PLK1, ESRP1, PCYOX1, COL5A2, KRT18, RUNX1T1, NFIB, DNMT3L, SMAD6, PHLDA3, GCNT1, ANKRD35, ADCY1, SH3BP5, KCTD12, SNAI2, MLXIP, HOXC4, UNC119, HOXB5, MYLK, GPRC5C, SOWAHD, CSRP1, MYCL, BCAT1, TGFBR3, FAM20B, RNF217, PDZRN3, EPB41L2, ASRGL1, SMARCA2, YPEL2, ANXA2, CBX8, TCF4, ST6GAL1, PLOD1, PMP22, MACROH2A1, UBE2E3, SFXN1, RHOBTB3, IGDCC4, ELOVL3, SIRT1, TRIM2, DSC3, STOM, COL4A2, LBH, NETO2, TMEM141, ANXA8, IGF1, BCL9L, B2M, TFCP2L1, LIX1, CERT1, PSORS1C2, MKRN1, CD200, ALPK3, APBB2, ANO2, KLF7, SC5D, CAP2, PRDM6, OSBPL3, ART4, APLNR, TXNIP, IL6R, SDK1, FOXN3, GTF2I, NECTIN2, NSMAF, SLC40A1, DPYSL3, SLC25A44, FOSL2, PLPP3, DOCK11, POLR1F, EDIL3, SPTLC2, HOXC8, TJP2, USP28, CFL2, CTNND2, NKX2-3, TMEM51, SYNPO, RNF125, TTC3, CD99, ARL6IP5, APBB1IP, ANK3, TRPC6, C11orf96, SIRT4, ITCH, ALCAM, COPRS, OTULINL, CYP19A1, PDZK1, TMEM17, SPARC, RNF212, TCP1, NEFH, NANOG, SYT6, CHAF1A, ETS2, SERHL2, BFAR, NUDT4, SAP18, IRX6, UGT8, TET1, SCG5, CSMD3, INHBA, LRRC4B, BAG3, CLTCL1, TCEA1, LIMA1, DCLK1, PYCARD, COL18A1, TYRP1, B3GALT4, JARID2, SP1, EBP, TSPAN15, CGNL1, IGDCC3, FA2H, SEMA5A, ITGA6, PKP1, ADAM12, IGFBP7, PRKAR2B, SUCLA2, HMCES, TNK2, ALPK2, PCDHGB6, ZFP36L1, LRRC34, ADM, TACC1, DYNC1I1, SFRP1, FNDC3B, CLEC4D, TPD52, ETS1, SCUBE1, SPATA6, BOD1L1, LMO4, ARHGAP29, HYCC1, HOXB3, DCPH1, PTPRD, MPHOSPH8, UQCRC1, RGS13, SEMA5B, CEBPD, PIN4, ATP2B1, KAT7, FRG2C, IER3, PNP, ADI1, MMP1, KLK6, OAT, FRAT1, HMGB3, ST3GAL5, NKX2-5, DIAPH2, KIF5C, DLC1, GSTO1, SPNS2, GID8, PKDCC, FRAT2, FAT3, KALRN, NR2F2, CTSB, ZFHX3, PRDM1, MSC, MRC2, CLPX, RNASET2, LPGAT1, S100A6, PRAG1, NMU, IGFBP4, RTN3, RFLNB, UBASH3B, ADA2, NHERF1, FLT1, PLPP5, GDPD1, ERP27, PFKP, AGL, PHF20L1, ATG3, C10orf95, POU5F1B, DLG2, TIMMDC1, MSX1, ZHX2, HOXB6, ADAMTS10, FOSB, ITGAM, OBSL1, TAX1BP3, ARHGAP31, RTN4RL2, LAYN, SKP2, TRMT9B, MIF, KDR, NDUFAB1, BARD1, GREM2, ZYG11A, CCDC80, CCN1, SIDT2, STMN1, TFPI, PYGB, TBC1D2, SLN, SPTB, CHST12, MGLL, BHLHE22, ANKRD6, VAT1L, FBN1, PERP, RPUSD3, KAZN, UQCRH, TMSB15B, TINAGL1, DOCK2, TGIF2, CMTM6, FBLN1, ZNF486, CRABP2, CLIC1, CITED2, SRC, MYO1B, MEIS1, WLS, PPM1N, CNN1, TECRL, PLOD2, CPED1, MINDY4, CBR3, RGS4, ALPL, SOD1, RASSF8, NDNF, CAST, NGEF, HIC1, TFRC, CDCA7, MPPED2, COL6A6, NEURL1, ZNF638, ADGRA2, PCDH8, MAGED2, CPT1A, MYOZ1, BICD1, ZNF503, S100A13, HHLA1, TMBIM1, BCOR, LDLRAP1, PDPN, CYP1B1, IGFBP3, APOBEC3G, RUNX3, WASF1, LAPTM4B, GHR, FAM89A, PRSS23, MT1F, RNF187, CLTB, PRODH, LUC7L2, NNAT, HGF, SOD3, BCL11B, EXOC3L2, EPHA7, DUSP6, MXRA5, FAAH, TMEM98, ENO2, ABTB2, SPTSSA, TXNDC12, SNX10, HMGA2, CMTM7, CHCHD4, KIF1C, DHCR24, DSC2, ITGAV, TBC1D14, DNAJB6, DMD, TMEM119, SDC2, TFEB, CAMK2N1, HAPLN1, GABRP, ID1, SLC16A2, SLC2A12, LRRC2, ATP10D, HSPB1, OGDHL, TCERG1L, IRF4, CLU, RRP9, C17orf100, TRIML2, MAN1C1, ATRNL1, ATXN2, ULK1, VRTN, SLFN11, CDC25A, TCF7L1, CTSK, SLC12A2, ROBO3, RRBP1, HNRNPF, TIMELESS, REST, GBP4, TLE4, SOX13, PALM2AKAP2, TMEM123, TTL, KCNK13, RTN4RL1, SHISAL1, RAB5A, SH3KBP1, F2RL1, P4HA1, SAMD11, LEF1, AACS, KIAA2013, FLI1, TAP2, MXRA7, CDH10, HLA-F, PAQR8, LMCD1, BDKRB2, CPXM2, KLRB1, TMEM214, ERBB3, LRP4, SYT14, DLGAP4, LUZP2, CRIP1, NANOS3, SPATS2L, PTGES, WNT2B, COBLL1, SLC66A3, GSTA3, OTUD4, CHCHD10, CAPN6, GNG5, GLRX, SLC16A10, ITIH5, RRAD, SH3BGRL3, PARP1, S100A10, ACTG2, SLITRK2, GLG1, SRPRB, RHEBL1, EIF3B, CREG1, TRPC5, ZNF169, GARNL3, CSRNP1, CDC14B, TRIM71, PAG1, CHI3L2, NCBP2, SLC1A3, CALB2, CDK2AP1, MEST, ROR1, RNASEH1, GATA2, TBC1D23, SYNE2, CFAP95, PLPP1, EMP2, DOK4, CA13, MARCKS, BAALC, RCC2, MNMIP1, SRGAP1, PEA15, SLC4A4, MYLIP, TMEM64, PDGFRA, FMOD, TEAD1, CTNNB1, RASA3, UTF1, COTL1, RSPH10B2, NRDC, ZBTB10, SFRP2, EIF3K, RIMKLB, VCAN, WNK2, ESCO1, FST, PTPN12, FN1, TMEM88, AJAP1, NUDT1, GSTP1, IRAG1, ANKRD18B, ICOSLG, TAGLN2, MYL7, TGM2, FBLL1, CFLAR, MMP25, ALDH2, HS6ST1, DOC2B, LCP1, ABHD12B, ANKS1A, WASL, CPEB1, LYN, PRTG, CXCR4, PPP1R16B, SOX15, CAPN13, RFC1, FABP7, LMNA, TJP1, CNTNAP2, BEND4, SGK1, CHD1L, AK4, TBX3, RPP30, LYPLA1, FLNC, MLLT3, CALD1, HAND1, ZNF462, PIM2, CD81, LEFTY2, COL5A1, ZFAND6, ELN, RGS1, PMAIP1, COL6A1, MYBL2, NTRK2, HES1, DNAJA2, ADAMTS1, ANXA1, MID1, UNC5B, SLC24A3, SPINK2, PKNOX2, DPPA4, ZNF296, TNC, RGS5, ZFP42, HERC5, FGFR2, CDH4, SOX6, GFPT2, HELLS, PCDHA12, GMPR, WDCP, CD24, CAMKV, RAMAC, MN1, CARHSP1, NUAK1, EPO, STMN3, GRIA3, EPAS1, TENM1, WNT7A, PDCD2, SLC2A1, SYNE3, FNDC4, ELOVL6, MXD4, NLRP9, RBPMS2, AP3B2, ZBED1, HMG20B, SLC39A2, SHISA4, PTN, MRPL18, PTTG1, MTA3, PLCXD2, UBE2J1, PITX1, GABRA3, DAB2, U2AF1L4, KRT17, BAMBI, KDM7A, DLG3, DR1, PHACTR2, NCAM1, MAP7D3, CNBP, KCNG3, SEC63, ACO1, AKAP1, TMEM132D, PKP2, LRRC38, SV2C, WDR41, SAMD5, MPV17L, NHSL2, SPSB2, ANO6, WNT6, GNAL, GADD45A, CHODL, CNIH4, NECAB1, NLRP7, PALLD, CRB2, ANGPTL4, LAMB1, AQP1, RYR2, ERP44, SLC25A16, CDC25B, CNN3, PAPSS1, GUCY1A1, CXCL14, ENC1, NCBP2AS2, LPAR4, GADD45G, PRKCH, NPL, SOX17, SLC7A8, GDNF, PROM1, SMAGP, POU5F1, FRMD6, LRFN5, NDP, TOMM7, PTPRN, ERBB4, SLCO2A1, PDLIM1, CYP2S1, L1TD1, COL1A1, BMP4, MEIS2, TGFBI, TUBB6, OLFML3, ANP32E, TAGLN, SLC38A1, TAF13, PKIG, ATF3, VWA1, HUWE1, PXDNL, TBCD, ADAMTS9, EFEMP2, MIA, ODC1, PLAT, AFAP1L2, CBFA2T2, BEND3, GLIPR1, TCAF1, PTAR1, ACKR3, UNC5C, WBP1L, ACADVL, ARL4C, ZNF883, PRRC2B, FAM222B, MAB21L2, C1orf21, FLRT3, ERCC6L, HAND2, VSIG10, TCL1B, CDK6, ARF4, TPM1, FOXF1, APBA1, CIMAP3, CDH11, SNX2, CEBPZ, LRAT, RASD1, RDH10, TMTC1, PCSK1N, TMEM170A, MAPK12, JDP2, GOLM1, KIAA0513, KLRG2, TCEAL9, COL4A1, PLBD1, RBFOX2, SLC4A11, RNF44, COL1A2, ACVRL1, GSTA4, ASB13, SCGB3A2, DDIT4L, SERINC5, RSPO2, YKT6, KLHL18, ATP1B1, LMO1, KCNIP4, PITX2, FZD2, SCUBE3, FUT1, THSD7A, LEPROT, AWAT2, MAPK7, TSPAN5, DKKL1, CNTLN, SEMA6D, SEMA3C, VAPA, GPAM, ARHGAP24, CA8, LRRC32, AXL, AHNAK, MAFB, MPZL1, EN1, FBXO45, GRM2, LGALS12, KLHL41, SOCS3, ACTC1, CDH1, COL11A1, SOCS4, MCM2, TNNI1, PCDH9, LPP, FBXO36, S100A11, TF, MAST3, CAPN2, RBP1, FAM162B, OIP5, B3GAT2, CAVIN3, LAPTM4A, BMPR1A, GABRQ, PGM3, VENTX, ADAM19, ZNF146, TBXT, LAD1, TMSB10, FGF13, CD82, PTBP3, ATG9B, MX1, ATP7B, TAC3, CDC42EP4, MATN3, HOXA13, DHTKD1, IRX1, CLEC1B, COL23A1, TFAP2C, EXT1, ARHGDIB, ITGB6, KIF9, MT1X, PDE11A, WDR55, RHOB, CYB5A, SKIL, KRT19, ARID3A, DHX33, EBPL, MPDZ, RAB31, SCARB2, SLC43A1, ZNF607, RIPOR2, CLSTN2, ETFA, DDHD1, TNPO1, TGS1, MDK, WSCD1, DKK1, RUNX1, GRB10, NKX1-2, HCK, PARVA, KIFAP3, EME2, TCIM, GALNT1, RNF214, MYRF, PPM1K, CCZ1, MDN1, CD38, DYNLT1, SCUBE2, ALOX5, LUM, HMGN4, GPR155, PTDSS1, NRROS, NKX3-1, CPNE2, ST3GAL1, JADE2, PTGFR, CRIP2, TBL1XR1, ABHD16A, KIF26B, SOX14, GLI3, PAIP1, FXYD6, ORAI1, BTLA, MRAP2, CDKN1C, CACNA2D2, FKBP4, MASP1, TNFRSF12A, CECR2, RBM38, NFE2L3, GATA3, TUBB3

Column: STEM-39-551-s007.xlsx-Sheet1-Supplemental_Table_S4_-_Significantly_differentially_expressed_genes_between_A3-primed_and_A3-4i_hESCs
Caption: of DNA binding 1 and ID2 (inhibitor of DNA binding 2) (Figure 5B; Table **S4**)  Supplemental Table S4 List of differentially expressed genes between A3‐primed and A3‐4i hESCs  Click here for additional data file
Genes (59): FZD5, PRTG, CCDC152, OCIAD2, OLIG3, PCLAF, MT-ND4L, CLDN7, HES1, NPPB, CRABP2, ID2, TERF1, LEFTY1, FOS, GAL, PTK7, MUC3A, RHOB, YAF2, SLC2A14, ZNF503, MAL2, RAB17, FST, PIK3R3, PCDH18, RPS4Y1, ATP5F1E, CALD1, TMEM109, PHLPP1, SNRNP200, L1TD1, MT-CO1, ODC1, IRX2, VCL, CAV1, MAGOH, AASS, MT-CO2, AK4, IER2, RBP1, FOSB, MT1H, TTN, MT2A, HLA-A, ACTA1, ID1, ANXA3, SPATS2L, ACTC1, MDN1, NTS, C11orf96, AKT1

Column: STEM-39-551-s005.xlsx-Sheet1-Supplemental_Table_S5_-_Significantly_differentially_expressed_genes_between_A3-4i_hESCs_and_PGCLCs
Caption: (WNT10B and FZD10/frizzled class receptor 10) and DNMT3B/DNA methyltransferase 3 beta (Figure 5C; Table **S5**)  Supplemental Table S5 List of differentially expressed genes between A3‐4i hESCs and hPGCLCs  Click here for additional data file
Genes (687): GLIPR2, CTSL, GMNN, TCF7L1, MRPL16, IGDCC3, LARP7, SOSTDC1, FAT3, TUBB2B, OSBPL3, CPXM2, ATF4, DRAXIN, OSTF1, DCPH1, GSTA2, KLRB1, CCDC163, NDUFAB1, SLC43A1, WNT2, CD24, GATA2, LAMA4, TERF1, CAV1, TRANK1, COMT, BCL11B, KIFAP3, ZNF486, RASD1, DCLK1, PYCARD, INSM1, AGL, LDHA, ZBTB10, PTBP3, REST, ACTG2, TMEM51, GABRB3, RBBP9, ATP11A, STMN3, ADAM10, MBOAT2, DMD, ARFGEF1, CLSPN, FOS, KNL1, TRIML2, LATS2, ATP1A2, CHST12, NRIP3, RAB11B, EGFR, SOX11, SEPHS1, EOMES, FAAH2, GJA1, ERCC6, GABARAPL1, MAGOH, GRB10, HOXB1, SNURF, PTPRZ1, TFAP2C, HOXA13, PNKD, FN1, DPPA4, KANK4, CYCS, SLC38A1, L1TD1, RNF217, WASL, TMTC1, MGST1, ERBIN, LCP1, ASH2L, KLKB1, BCAT1, AACS, TXNDC15, CXCR4, NSMAF, HMGCR, CYP1A1, BAMBI, NDRG4, LPIN1, NOS1AP, CRABP1, TMT1A, MME, PIM2, PLTP, REEP6, VRTN, BOD1L1, CCN2, FURIN, EPB41L2, CCZ1, PCP4L1, UCHL5, NIPAL1, PBX1, MINDY2, CMIP, IRAG1, RNF125, CCNDBP1, TFCP2L1, UGP2, CRPPA, ATRX, FZD10, FBXO10, GSTP1, HEG1, MXRA5, UBE2N, SHMT2, LSM4, CTSV, PTCH2, KYNU, TMC5, ST6GAL1, ADGRA2, COTL1, TMEM134, ICOSLG, YPEL2, NCOA4, BCCIP, PRMT5, ELOVL6, RNF145, PRDM1, PTGES3, NALF1, SOCS4, PLBD1, CXCL14, ATXN2, FADS2, CTDSP1, AKAP12, ABHD16A, RAB14, EMB, NR6A1, MIX23, GMPR, FABP5, MSX2, COL23A1, IER3, CYP1B1, SLCO2A1, TRPC5, UBE2D2, PLPP1, COL4A1, EIF5A, SLC16A10, GSN, MAGED2, ATG3, IGFBP2, H4C3, ADAMTSL3, EIF3C, CFAP95, HOMER2, SBDS, RAB15, RAB5A, TYMS, DOCK2, SEC63, PHGDH, PTGR1, LRP4, OVOL1, PAFAH1B1, HELZ, DIO3, NLRP9, TCEA1, SGK1, SYTL5, PRKAB2, CILK1, NFKBIA, CBLB, RTRAF, SH3PXD2A, RAB34, MORC4, CRIP1, ANKRD12, CCND1, CNR1, BNC2, BOLA3, POLR3G, TXNDC17, UQCC5, GPRC5A, PITX1, HERC5, VAT1L, MYLIP, CRHBP, UGCG, PCDH18, MYL12B, APOA1, HLA-F, PHLDA1, SCARB2, TIMP3, SOX2, IL6R, SLC44A2, CDH4, PDK4, CYP26A1, CRABP2, YPEL5, AUTS2, TUBA1A, CCDC160, MYOF, DCTN5, PCYOX1, GATA4, LUM, PYGB, RTL8C, RESF1, TBX4, PPA1, VWA1, HOXA1, C1QBP, GSTA4, HAND1, BPNT2, TENM4, CD81, MGAT3, CHST2, FST, PPFIBP2, OAZ2, FAM162B, PRLR, PCDH8, HOXA10, TIMMDC1, KIF1A, RHOBTB3, PLOD1, MAP3K6, TCERG1L, RPL39L, KLHL18, SPARC, TMEM64, MMP2, HES1, PROM1, CD82, ACVR1, CDC37, RUNX3, EBF2, RPUSD3, FAM20A, TAGLN, CYB5A, ADA2, LLPH, CKMT2, ZNF133, AKAP1, NRK, GPAM, SOD1, CRIPTO, JAK1, UBALD2, KIF1C, SNRPN, GPR160, CPEB1, UTF1, FEZ2, GREM2, FMN2, SLC25A16, CLDN7, FRMD6, ANO1, SERPINE2, CACNA2D2, CYP4X1, TAP1, KHDRBS1, DOK4, BACH2, FUCA1, RANBP1, COL6A3, DNMT3B, FAM162A, MSTO1, IRX1, ZIC3, PVR, DUT, SKIL, RAB29, DPYSL3, FGF16, C12orf75, FAM222B, SNX2, SELENOT, BIN1, HYCC1, CNTNAP2, MZT2B, COL3A1, NANOG, FGF4, KIF5B, RPP30, PSMA4, FOXB1, LIN28A, SRGAP1, SLC1A5, COL18A1, PSORS1C2, MSC, RRP1B, WNT2B, ZNF428, SMAD9, PNP, PLPP4, DAB2, FGB, ARC, GSTA3, ALDH3A2, RAPH1, CBFA2T2, FBLN2, GPM6B, IGF1, ARHGAP1, PMP22, EMD, RARS1, STMN1, TUBB3, POLR3K, TBX3, KLF4, RPS6KA5, IL6ST, HS6ST1, ALPL, ATP7B, PCLAF, ACTA1, TMEM123, FBLN5, MAN1A1, ABCA1, PRKAR2B, RAB11FIP1, AK4, AR, TUFT1, ZNF638, CERT1, PPP1R1A, FRAS1, PPM1N, STOM, MLXIP, MBP, SLC19A3, KCNK12, MRPL52, MDFI, HMGA1, CRYM, DOCK11, PROS1, KLF13, RIPPLY3, RBP1, UGT3A1, CDYL, ASRGL1, SDC2, RPAIN, MAP3K1, SOX17, CA13, BICD1, SIDT2, IRX6, PPP1R15A, HGF, DSP, PDPN, SLC4A8, NDRG1, CD38, TSPAN14, TAGLN2, CDC20, PODXL, HIC2, CTDSP2, MYO9A, SLC66A3, TAF1D, KDM7A, R3HDM2, APOE, APOC1, MRGPRF, WLS, FLVCR2, TPD52, ISL1, LRAT, HUWE1, NTS, PXDC1, ALOX5, MAN1C1, PCSK1N, MPZL1, SPTBN1, PDGFA, CCDC169, OLIG3, ARMCX3, TRIM2, UCHL1, FLRT3, HLA-E, LRCH1, COL4A2, MYZAP, LMO4, GAL, ACO1, TRPC6, CD99, SNRPF, KIAA2013, CLIP1, PHC1, DEK, CRIP2, IQSEC2, LBH, LAD1, GLIPR1L1, SOX15, KANK3, MPHOSPH8, MARCKS, NUDT4, SLC39A2, NFE2L3, LCOR, NGEF, MAL2, GALNT6, TUBA4A, IFI16, IGFBP3, NBPF11, FNDC4, SP1, ADAMTS2, SAMD11, MTCL2, GABRA3, ORAI1, ITM2C, PRSS23, NLRP7, WNT10B, TARS1, ID1, PHKA1, KCNK13, KSR1, FXYD6, CRTAP, RAB31, VPS35, PFKL, AJAP1, FLNB, SDCBP, NPM3, GNAL, BARD1, ENY2, HAND2, RTN4RL1, UNC119, SLC7A8, ZMIZ1, LARP6, PXDN, TRIM22, CKS2, RAB3B, PDAP1, AQP3, ACTC1, ANKRD36B, CDC42EP4, EIF2AK2, SAMHD1, RPS4Y1, NME1, B3GALT5, SAT1, HMGN2, TFAP2A, TUBB2A, TBC1D14, PTTG1, PRRC2B, CLPX, KAZN, VASH2, CREB3L2, FOSB, UACA, WDR55, ETV5, RBM24, AKAP9, ANXA3, TPM2, SPTLC2, TMEM184B, RPS27L, SCUBE2, BIRC6, AFP, SURF6, ITGA6, TAC3, ODC1, MAGED1, ZBTB44, DDIT4L, JUP, CCN1, DPP10, ULK1, RAB7A, CAPNS1, LIFR, PPM1K, ADCY1, ASNS, ANGPTL4, RANBP9, SYNDIG1, RGMA, ARFGEF2, CHI3L2, PHLDA3, BMS1, MMD, FGF9, DDHD1, MMP15, SLITRK2, NPAS3, ARMCX2, LHFPL2, GPC4, ZNF462, HAPLN1, PRPS1, FOXP1, USP44, ST3GAL1, HOOK3, NETO2, LITAF, ECHS1, LARS1, MKRN1, IL17RD, TMEM132D, GSR, CITED2, NUDT11, RCAN3, PDGFRA, SP5, ASXL2, HPGD, MRPL32, ZIC5, LAMP2, PAIP2B, KRT18, CCDC92, LAPTM4A, HNRNPH1, IGSF1, PALM2AKAP2, RPL22L1, TLN2, ATP5MC1, FZD7, SPTSSA, NOP56, NUCB1, SPINT1, OTX2, LAMTOR4, ENO2, IRX2, SPATA6, CDK2AP2, PAWR, UNC5B, SMAGP, NANOS3, PSAT1, GXYLT2, ABR, CORO1B, CFLAR, MDH2, ZFP36L1, ARID5B, CEBPZ, CTSA, ABO, AHNAK, SH3BP4, ATP6AP2, TMEM200B, TAF13, GDPD2, MYBL2, SPP1, VASH1, OLFML3, SLC25A44, SST, USP28, GLYATL2
